Paper: PMC3758344
Source: Rummagene, which extracts columns of genes from supplementary tables. Genes are given as human symbols even where the study used another organism, and not in the table's order.

Column: pone.0072692.s005.xls-PATHWAY_ANALYSIS_WITH_KEGG-Unnamed_1
Caption: including processes such as angiogenesis, proliferation, cell cycle progression and apoptosis (Figure 4 and **Table S5**)  Results from KEGG pathway analysis of kinase substrates involved in the PI3K and MAPK signalling pathways including all 144 kinase substrates, and 40 kinase substrates differentiating between BRAF(V600E) and BRAF wild-type tumors.(XLS)  Click here for additional data file
Genes (30): RASA1, MET, PTK2, MAPK1, RBL2, CRK, INSR, PDPK1, KDR, PDGFRB, NTRK2, EGFR, NTRK1, EPHA2, RAF1, MAPK7, FLT4, PIK3R1, FLT1, MAPK12, FGFR2, MAPK10, MAPK14, EPOR, FGFR3, JAK2, JAK1, FGFR1, SYK, CDK2

Column: pone.0072692.s005.xls-PATHWAY_ANALYSIS_WITH_KEGG-Unnamed_4
Genes (13): RASA1, EPOR, EGFR, EPHA2, PDGFRB, FGFR2, FGFR3, CDK2, JAK2, NTRK1, PDPK1, JAK1, FGFR1
